Gene lists read by software from the paper's tables and supplementary files (Rummagene). Names were converted to human gene symbols, whatever the organism studied; row order is not kept.

Genes (41): STAT3, DIABLO, CHEK1, RPS6KB1, BIRC2, SRC, CDKN1B, PIK3CA, CASP7, EGLN2, MTOR, XIAP, IGF1R, MCL1, CASP3, PRKCA, PTK2, PARP1, MAP2K1, CASP9, SHC1, RPS6, APAF1, RAF1, ERBB3, MET, CYCS, HIF1A, KDR, BCL2, GSK3B, EGFR, BID, GAB1, BCL2L1, BAX, PTEN, PDPK1, TP53, CASP8, CA9
Column: 41417_2022_548_MOESM2_ESM.xlsx-Table_S1-Unnamed_4
Caption: gel. Following semi-dry transfer, nitrocellulose membranes were probed using antibodies detailed in Supplementary Table **S1**  Supplementary Table S1

Paper: PMC9935392
